Source: Rummagene, which extracts columns of genes from supplementary tables. Genes are given as human symbols even where the study used another organism, and not in the table's order.

Genes (45): CX3CR1, KCNJ2, PRF1, PSMB9, KLRB1, C7, TGFBR1, CD276, C1R, CCL19, C1S, CXCL9, B2M, IRF1, C5, CD36, SMAD5, KIR3DL1, SLAMF7, CLEC7A, GBP1, CCL5, CXCL11, HLA-DMB, MSR1, CD81, PSMB8, CXCR2, IDO1, IFNG, CCL8, CASP1, LTF, CXCL1, GBP5, PDCD1LG2, CD8A, TAP1, MAP4K4, CXCL10, KLRC4, TNFRSF9, TIGIT, PLAAT4, TCF4
Column: v1.xml-TABLE_5-Unnamed_0

Genes (31): HLA-DMB, LTF, TNFAIP6, CD86, CXCL11, CXCL1, CASP1, C1S, KLRB1, CLEC7A, TNFRSF10C, CCL8, CXCL9, CR1, KLRC4, HLA-DPB1, PSMB8, PLAAT4, IL1A, CXCL10, HLA-DMA, C1R, PSMB9, GBP1, CXCR2, CX3CR1, CD36, IRAK3, MSR1, IDO1, CD81
Column: v1.xml-TABLE_6-Unnamed_0

Genes (9): IL18, STAT1, IRF4, MAPK1, TNF, IFNL1, IFNG, IL27, EBI3
Column: v1.xml-TABLE_8-Upstreamregulators

Paper: PMC5256948
